Paper: PMC6695281
Source: Rummagene, which extracts columns of genes from supplementary tables. Genes are given as human symbols even where the study used another organism, and not in the table's order.

Column: mmc1.xlsx-Table_S3-Unnamed_1; mmc1.xlsx-Table_S3-Unnamed_6
Caption: Supplementary material
Genes (88): SLAMF1, CD27, PTCRA, HAVCR2, PHEX, PRF1, KLRF1, VSIR, TRANK1, GZMA, HVCN1, SELP, CD274, PADI4, MX1, BACH2, CTLA4, IL32, LAG3, GZMB, CLEC4C, TNFSF14, TNFSF4, IFIT1, PDCD1LG2, CD160, TNFSF15, CD2, TNFRSF9, MNDA, FCRL3, HSD17B11, TNFRSF8, GPR15, EVI2B, NECTIN3, IL3RA, HLA-A, CXCR3, TNFRSF4, FOXP3, B2M, CD40LG, TNFSF9, CD70, GPR146, BLK, SELL, IRF8, CD79B, ISG20, RSAD2, CD8A, TIGIT, PLD4, BTLA, LAIR1, TNFRSF25, ICOSLG, TNFSF8, CD58, NLRP12, IFIT2, LILRA4, CD244, TNFSF10, CD28, AHR, IL4, CD40, LGALS9, KDM6B, TAP1, RALGPS2, TNFSF18, CD226, IFIT3, ICOS, DDX4, IL5, MX2, BANK1, CD79A, IRF7, KLRC1, TNFRSF18, FCRL1, MEGF9

Column: mmc1.xlsx-Table_S4-Unnamed_5
Caption: Supplementary material
Genes (117): CD247, KLHL6, TIGIT, SELL, TNFRSF4, CFH, CD8A, MAL, TRAF3IP3, GIMAP4, CD3G, CD48, IKZF1, SIRPG, TARP, KLRD1, MFNG, LY9, IL2RG, PAX5, PRKCQ, LAT, PRKCB, CCR2, RIPOR2, SIT1, LAX1, GIMAP5, SLAMF6, CLEC2D, F5, MPEG1, CD6, GZMK, GPR18, CFHR1, ARHGAP30, GIMAP6, PTPRC, THEMIS2, LCP2, IL10RA, IFFO1, FCRL3, CST7, CORO1A, PLAC8, PVRIG, GLYR1, XCL1, TRAT1, PLEK, P2RY8, FYB1, CD3E, GPSM3, PIK3CD, DOK2, HCST, IRF4, DOCK11, LCK, CSF2RB, TBC1D10C, CD79A, CCL5, CD53, XCL2, SH2D1A, TBX21, ARHGAP15, DOCK2, CD27, CD38, HCLS1, GPR171, ITGA4, TCL1A, CD3D, IL7R, CD40, CD52, MS4A1, EVI2B, IL16, ITM2C, SELPLG, ARHGAP9, SPNS1, KLRK1, INPP5D, CYBB, ITK, LILRB1, CD28, PTPRCAP, SLAMF1, FCRL5, PAG1, PARVG, VAMP5, CD2, LPXN, CD86, STAT4, ARHGAP25, NCKAP1L, ICOS, MS4A6A, ACAP1, CCR7, GIMAP7, SASH3, STK10, IL2RB, NCF4, NLRC3

Column: mmc1.xlsx-Table_S5-Table_S5_Comparison_of_the_expression_levels_of_immune_checkpoint_genes_between_TP53-mutated_and_TP53-wildtype_HNSCCs_and_between_HRAS-mutated_and_HRAS-wildtype_HNSCCs; mmc1.xlsx-Table_S5-Unnamed_5
Caption: Supplementary material
Genes (47): VSIR, CD70, IDO2, LAG3, CD200, CD44, TNFSF15, BTNL2, PDCD1LG2, TNFRSF25, HHLA2, TNFSF18, CTLA4, LAIR1, CD276, TNFSF9, CD40, BTLA, CD86, ADORA2A, TNFRSF18, CD28, CD48, TMIGD2, CD274, CD27, TNFRSF14, IDO1, TNFRSF4, TNFSF14, ICOS, PDCD1, KIR3DL1, CD244, TNFSF4, CD40LG, HAVCR2, ICOSLG, CD80, LGALS9, TNFRSF8, TIGIT, TNFRSF9, NRP1, CD200R1, CD160, VTCN1

Column: mmc1.xlsx-Table_S6-Table_S6_Comparison_of_the_expression_levels_of_HLA_genes_between_TP53-mutated_and_TP53-wildtype_HNSCCs_and_between_HRAS-mutated_and_HRAS-wildtype_HNSCCs; mmc1.xlsx-Table_S6-Unnamed_5
Caption: Supplementary material
Genes (20): HLA-C, HLA-G, HLA-E, HFE, HLA-A, HLA-DMB, HLA-F, HLA-DQB1, HLA-DOB, HLA-DRA, HLA-DQA1, HLA-DQB2, HLA-DRB5, HLA-DQA2, HLA-DMA, HLA-DPA1, HLA-DPB1, HLA-DRB1, HLA-B, HLA-DOA

Column: mmc1.xlsx-Table_S7-Table_S7_Comparison_of_the_expression_levels_of_pro-inflammatory_genes_between_TP53-mutated_and_TP53-wildtype_HNSCCs_and_between_HRAS-mutated_and_HRAS-wildtype_HNSCCs; mmc1.xlsx-Table_S7-Unnamed_5
Caption: Supplementary material
Genes (15): STAT1, GZMB, PRF1, GNLY, CD8B, CXCL10, IL12A, IL12B, CCL5, CD19, IFNG, IRF1, CXCL13, TBX21, CXCL9
